Paper: PMC9494812 (part 6 of 7)
Source: Rummagene, which extracts columns of genes from supplementary tables. Genes are given as human symbols even where the study used another organism, and not in the table's order.

Column: 40478_2022_1414_MOESM10_ESM.xlsx-Neuronal_Protein_List_Confirm-Neuronal_Total
Genes (1669): AARS1 AASDHPPT ABAT ABCD3 ABCE1 ABCF1 ABHD10 ABHD12 ABI1 ABI2 ACAA1 ACAA2 ACACA ACADSB ACADVL ACAT1 ACAT2 ACBD5 ACLY ACO1 ACO2 ACOT7 ACOT9 ACOX1 ACP1 ACP2 ACTA1 ACTB ACTG1 ACTN1 ACTN4 ACTR1A ACTR1B ACTR2 ACTR3 ACYP1 ACYP2 ADAR ADD1 ADD2 ADD3 ADGRG1 ADGRL3 ADH5 ADK ADPRS ADSL ADSS2 AFDN AFG3L2 AGAP3 AGK AGL AGPS AGRN AHCY AHCYL1 AHCYL2 AHNAK AHSA1 AIDA AIFM1 AIMP1 AK1 AK2 AK3 AK4 AKAP12 AKR1A1 AKR1B1 AKR1C1 AKR7A2 ALCAM ALDH18A1 ALDH1B1 ALDH2 ALDH3A2 ALDH4A1 ALDH5A1 ALDH6A1 ALDH7A1 ALDH9A1 ALDOA ALDOC AMPH ANK2 ANK3 ANKFY1 ANKMY2 ANP32A ANP32B ANXA1 ANXA5 ANXA6 ANXA7 AP1B1 AP1G1 AP1M1 AP2A1 AP2A2 AP2B1 AP2M1 AP2S1 AP3D1 AP3M1 APEH APEX1 API5 APMAP APP ARCN1 ARF3 ARF4 ARF5 ARHGAP1 ARHGAP35 ARHGDIA ARL1 ARL3 ARL6IP1 ARL6IP5 ARL8A ARL8B ARPC1A ARPC2 ARPC3 ARPC4 ARVCF ASAH1 ASNS ASPH ATAT1 ATG3 ATG4B ATL1 ATP1A1 ATP1A2 ATP1A3 ATP1B1 ATP1B2 ATP1B3 ATP2A2 ATP2B1 ATP2B4 ATP5F1A ATP5F1B ATP5F1C ATP5F1D ATP5MF ATP5MG ATP5PB ATP5PD ATP5PO ATP6V0A1 ATP6V0D1 ATP6V1A ATP6V1B2 ATP6V1C1 ATP6V1D ATP6V1E1 ATP6V1G1 ATP6V1G2 ATP6V1H ATXN10 ATXN2L BAG6 BAIAP2 BANF1 BASP1 BAX BCAP31 BCAT1 BCLAF1 BDH2 BIN1 BKGD BLMH BLVRA BLVRB BOLA2 BPNT1 BSG BTF3 BTF3L4 BUB3 BZW1 BZW2 C18orf32 C1QBP CA14 CA2 CAB39 CACNA2D1 CACYBP CADM2 CADPS CALB2 CALD1 CALM3 CALR CALU CAMK2B CAMK2D CAMK2G CAND1 CANX CAP1 CAP2 CAPN1 CAPN2 CAPNS1 CAPRIN1 CAPZA1 CAPZA2 CAPZB CARHSP1 CARS1 CASK CBL CBX1 CBX3 CCAR2 CCDC124 CCDC22 CCDC6 CCT2 CCT3 CCT4 CCT5 CCT6A CCT7 CCT8 CD151 CD200 CD47 CD99 CDC37 CDC42 CDC42EP4 CDC5L CDH2 CDK5 CDK5RAP3 CDS2 CDV3 CEP170 CFL1 CFL2 CHCHD3 CHID1 CHMP4B CHMP5 CHMP6 CHORDC1 CHP1 CIRBP CISD1 CISD2 CKAP4 CKAP5 CKB CKMT1A CLASP1 CLASP2 CLCN6 CLIC1 CLIC4 CLIP2 CLTA CLTC CLU CMAS CMBL CMPK1 CNDP2 CNN3 CNOT1 CNP CNPY2 CNPY3 CNRIP1 CNTN1 COASY COL6A1 COPA COPB1 COPB2 COPG1 COPG2 COPS2 COPS3 COPS4 COPS5 COPS6 COPS8 COPZ1 CORO1A CORO1B CORO1C CORO2B CORO7 COTL1 COX4I1 COX6C COX7A2 COXFA4 CPE CPNE1 CPNE2 CPNE3 CPSF6 CPSF7 CPT2 CRABP1 CRABP2 CRACD CRAT CRB2 CRIP2 CRK CRKL CRMP1 CRYL1 CRYZ CRYZL1 CS CSDE1 CSE1L CSNK2A1 CSRP2 CSTB CTBP1 CTBP2 CTH CTNNA1 CTNNA2 CTNNB1 CTNND1 CTNND2 CTPS1 CTPS2 CTSA CTSB CTSD CTTN CUL3 CUL4B CUL5 CXADR CXCR4 CYB5A CYB5B CYB5R3 CYC1 CYFIP1 CYFIP2 CYRIB CZIB DAD1 DAG1 DARS1 DBN1 DBNL DCAF7 DCAKD DCC DCLK1 DCLK2 DCTN1 DCTN2 DCTN3 DCTN4 DCTN5 DCTPP1 DCX DDAH1 DDAH2 DDB1 DDOST DDR1 DDT DDX1 DDX17 DDX19A DDX39B DDX3X DDX46 DDX5 DDX6 DECR1 DEK DENR DFFA DHCR24 DHCR7 DHRS7 DHX15 DHX9 DIABLO DIAPH1 DIP2B DLAT DLD DLGAP4 DLST DNAJA1 DNAJA2 DNAJB1 DNAJB11 DNAJB2 DNAJC11 DNAJC5 DNM1 DNM1L DNM2 DNM3 DPP3 DPYSL2 DPYSL3 DPYSL4 DPYSL5 DRG1 DSTN DTD1 DUT DYNC1H1 DYNC1I2 DYNC1LI1 DYNC1LI2 DYNLL1 DYNLRB1 ECH1 ECHS1 ECI1 ECI2 EDC4 EDF1 EEA1 EEF1A1 EEF1A2 EEF1B2 EEF1D EEF1E1 EEF1G EEF2 EFHD2 EFTUD2 EHD1 EIF1 EIF1AX EIF1B EIF2A EIF2S1 EIF2S2 EIF2S3 EIF3A EIF3B EIF3C EIF3D EIF3E EIF3F EIF3G EIF3I EIF3J EIF3K EIF3L EIF3M EIF4A1 EIF4A2 EIF4A3 EIF4B EIF4G1 EIF4G2 EIF4H EIF5 EIF5A EIF5B ELAVL1 ELAVL2 ELAVL3 ELOB ELOC EMC1 EMD EML4 ENAH ENO1 ENO2 ENOPH1 ENY2 EPB41 EPB41L1 EPB41L2 EPHB2 EPHX1 EPHX2 EPM2AIP1 EPN1 EPN2 EPRS1 EPS15 EPS15L1 ERAP1 ERC1 ERGIC1 ERH ERLIN1 ERLIN2 ERO1A ERP29 ERP44 ESD ESYT1 ETF1 ETFA ETFB EWSR1 EXOC4 EXOC5 EZR FABP3 FABP5 FABP7 FAF2 FAHD2A FAM162A FARP1 FARSA FARSB FASN FDFT1 FDPS FDXR FERMT2 FGFBP3 FH FHL1 FIS1 FKBP10 FKBP1A FKBP2 FKBP3 FKBP4 FLNA FLNB FLNC FLOT1 FLOT2 FN3K FNBP1L FSCN1 FSD1 FTH1 FTL FUBP1 FUBP3 FUS FXR1 G3BP1 G3BP2 G6PD GAA GABARAPL2 GALK1 GANAB GAP43 GAPDH GARS1 GART GATD1 GATD3 GBA1 GDAP1 GDI1 GDI2 GDPD1 GET3 GFPT1 GGCT GGH GLB1 GLDC GLG1 GLIPR2 GLO1 GLOD4 GLRX3 GLUD1 GMFB GMPPB GMPS GNA11 GNA13 GNAI1 GNAI2 GNAI3 GNAO1 GNAQ GNAS GNAZ GNB1 GNB2 GNB4 GNG12 GNG2 GNL1 GNS GORASP2 GOT1 GOT2 GPC2 GPC4 GPHN GPI GPM6A GPM6B GPS1 GPX1 GPX4 GRB2 GRHPR GSDME GSK3A GSK3B GSPT1 GSR GSS GSTM2 GSTM3 GSTO1 GSTP1 GTF2I GTPBP1 GUK1 GYG1 H1-0 H1-10 H1-2 H1-3 H1-4 H1-5 H2AC18 H2AC25 H2AX H2AZ2 H2BC13 H2BC3 H3C1 H4C1 HACD3 HADH HADHA HADHB HAGH HARS1 HCFC1 HDAC2 HDGF HDGFL3 HDHD2 HDLBP HEBP1 HEBP2 HEXA HEXB HIBADH HIBCH HINT1 HINT3 HK1 HM13 HMGB1 HMGB2 HMGB3 HMGCS1 HNRNPA0 HNRNPA1 HNRNPA2B1 HNRNPA3 HNRNPAB HNRNPC HNRNPD HNRNPDL HNRNPF HNRNPH1 HNRNPH3 HNRNPK HNRNPL HNRNPM HNRNPR HNRNPU HNRNPUL2 HP1BP3 HPCAL1 HPRT1 HRAS HSD17B10 HSD17B12 HSD17B4 HSDL1 HSDL2 HSP90AA1 HSP90AB1 HSP90B1 HSPA1A HSPA4 HSPA4L HSPA5 HSPA6 HSPA8 HSPA9 HSPB1 HSPD1 HSPE1 HSPE1-MOB4 HSPH1 HTRA1 HUWE1 HYOU1 IARS1 IARS2 IDH1 IDH2 IDH3A IFT27 IGF2BP1 IGF2BP2 IGF2BP3 IGF2R IGSF3 ILF2 ILF3 IMMT IMPA1 IMPDH2 INA IPO5 IPO7 IPO9 IQGAP1 IQGAP2 IRGQ ISOC1 IST1 ISYNA1 ITGAV ITGB8 JPT2 KARS1 KBTBD11 KHDRBS1 KHDRBS2 KHSRP KIF1A KIF21A KIF21B KIF2A KIF5A KIF5B KIF5C KLC1 KLC2 KLC4 KPNA1 KPNA3 KPNA4 KPNA6 KPNB1 KRAS KTN1 KYAT3 L1CAM LAMP1 LAMP2 LAMTOR1 LAMTOR3 LANCL1 LANCL2 LAP3 LARS1 LASP1 LDAH LDHA LDHB LEMD2 LETM1 LGALS3BP LIMA1 LIMCH1 LIN7A LLGL1 LMAN1 LMAN2 LMNB1 LMNB2 LNPK LONP1 LRP1 LRP2 LRPAP1 LRPPRC LRRC40 LRRC47 LRRC4B LRRC57 LRRC59 LSAMP LSM14A LSM3 LSM6 LSM8 LSS LTA4H LYPLAL1 LZIC LZTFL1 MACF1 MACROH2A1 MAGED2 MAN2B1 MANF MAP1A MAP1B MAP1LC3B MAP1S MAP2 MAP2K1 MAP2K2 MAP2K6 MAP4 MAP6 MAP7D1 MAPK1 MAPK10 MAPK3 MAPK8IP3 MAPRE1 MAPRE3 MAPT MARCKS MARCKSL1 MARK3 MARS1 MAT2A MATR3 MBOAT7 MDH1 MDH2 ME2 MESD MGST1 MGST3 MID1 MIF MLEC MMUT MOB1B MOCS2 MOGS MPZL1 MRC2 MRPL49 MSI1 MSI2 MSMO1 MSN MT-CO2 MTAP MTCH2 MTCL3 MTDH MTHFD1 MTMR1 MTPN MTTP MVD MXRA7 MYDGF MYEF2 MYG1 MYH10 MYH9 MYL12B MYL6 MYL6B MYO5A MYO6 NACA NADK2 NAE1 NAGA NAGK NAGLU NANS NAP1L1 NAP1L4 NAPA NAPB NAPG NARS1 NAXD NAXE NBEA NCALD NCAM1 NCAM2 NCDN NCKAP1 NCSTN NDUFA8 NDUFB10 NDUFS1 NDUFS3 NDUFV1 NDUFV2 NEBL NEDD4L NEFL NEFM NEGR1 NEO1 NES NF1 NFASC NHERF1 NIPSNAP1 NIPSNAP2 NIPSNAP3A NIT2 NLGN2 NLGN4X NLN NME1 NME2 NMT1 NNT NONO NOVA1 NOVA2 NPEPPS NPM1 NRBP1 NRCAM NRP1 NSDHL NSF NSFL1C NSUN2 NT5C2 NTRK2 NUCB1 NUCLEOLIN NUDC NUDT11 NUDT16 NUDT16L1 NUDT21 NUDT3 NUDT4 NUDT5 NUMA1 NUP93 NUTF2 NXN OAT OCIAD1 OGA OLA1 OPA1 OSBP OSBPL8 OTUB1 OXCT1 OXSR1 P4HA1 P4HB PA2G4 PABPC1 PABPC4 PABPN1 PACS1 PAFAH1B1 PAFAH1B2 PAFAH1B3 PAICS PAIP1 PAK1 PAK2 PAK3 PALLD PALM PANK4 PARK7 PARP1 PBDC1 PC PCBP1 PCBP2 PCCB PCDH9 PCMT1 PCNP PCSK1N PCYOX1 PDAP1 PDCD5 PDCD6 PDCD6IP PDHA1 PDHB PDIA3 PDIA4 PDIA5 PDIA6 PDLIM5 PDS5B PDXP PEA15 PEBP1 PEG10 PEPD PFDN5 PFDN6 PFKL PFKM PFKP PFN1 PFN2 PGAM1 PGD PGK1 PGLS PGM1 PGM2L1 PGM3 PGRMC1 PGRMC2 PHB1 PHB2 PHGDH PHPT1 PHYHIPL PI15 PICALM PIP4K2B PIPOX PITPNA PITPNB PKM PLAA PLCB1 PLCG1 PLEC PLIN3 PLPBP PLPP3 PLS3 PLXNA1 PLXNA4 PLXNB2 PMVK PNP PODXL PON2 POR POTEE PPA1 PPA2 PPAT PPIA PPIB PPM1B PPM1E PPM1G PPME1 PPP1CA PPP1CB PPP1CC PPP1R14B PPP1R21 PPP1R7 PPP2CA PPP2R1A PPP2R2A PPP2R5B PPP2R5C PPP2R5D PPP2R5E PPP3CA PPP3CB PPP5C PPT1 PRAF2 PRCP PRDX1 PRDX2 PRDX3 PRDX4 PRDX5 PRDX6 PREP PRKACA PRKACB PRKAG1 PRKAR2A PRKAR2B PRKCSH PRKDC PRKRA PRMT5 PRPF8 PRPSAP1 PRPSAP2 PRR36 PRRT2 PRXL2A PSAP PSAT1 PSIP1 PSMA1 PSMA2 PSMA3 PSMA4 PSMA5 PSMA6 PSMA7 PSMB1 PSMB2 PSMB3 PSMB4 PSMB5 PSMB6 PSMB7 PSMC1 PSMC2 PSMC3 PSMC4 PSMC5 PSMC6 PSMD1 PSMD10 PSMD11 PSMD12 PSMD13 PSMD14 PSMD2 PSMD3 PSMD4 PSMD6 PSMD7 PSMD8 PSME1 PSME2 PSPC1 PSPH PTBP1 PTBP2 PTGES3 PTMA PTMS PTPA PTPN11 PTPN23 PTPRF PTPRS PTPRZ1 PTRHD1 PUDP PUF60 PURA PYGB PYGL QARS1 QDPR QKI QPRT RAB10 RAB11B RAB13 RAB14 RAB18 RAB1A RAB1B RAB21 RAB22A RAB2A RAB2B RAB31 RAB35 RAB3A RAB3C RAB3GAP2 RAB4B RAB5A RAB5B RAB5C RAB6A RAB6B RAB7A RAB8A RAB8B RABGAP1 RABGGTA RAC1 RAC3 RACK1 RAD23A RAD23B RALA RALY RAN RANBP1 RANBP2 RANBP3 RANGAP1 RAP1A RAP1B RAP1GDS1 RAP2A RARS1 RBBP4 RBM14 RBM39 RBM4 RBMX RCN1 RCN2 RDH11 RDX REEP5 RELA RFTN1 RHEB RHOA RHOB RHOC RHOT1 RIDA RMDN3 RNH1 RNPEP RO60 RPA1 RPA3 RPL10 RPL10A RPL11 RPL12 RPL13 RPL13A RPL14 RPL15 RPL17 RPL18 RPL18A RPL19 RPL23 RPL23A RPL24 RPL26 RPL27 RPL27A RPL3 RPL30 RPL31 RPL32 RPL34 RPL35A RPL36 RPL38 RPL4 RPL5 RPL6 RPL7 RPL7A RPL8 RPLP0 RPLP2 RPN1 RPN2 RPS10 RPS11 RPS12 RPS13 RPS14 RPS15A RPS16 RPS18 RPS19 RPS2 RPS20 RPS21 RPS23 RPS25 RPS26 RPS27 RPS27L RPS28 RPS3 RPS3A RPS4X RPS5 RPS6 RPS7 RPS8 RPS9 RPSA RRAGB RRAGC RTCB RTN1 RTN3 RTN4 RTRAF RUFY3 RUVBL1 RUVBL2 S100A13 SACM1L SAE1 SAFB SAMM50 SAR1A SARM1 SARNP SARS1 SBDS SCAMP1 SCAMP3 SCARB2 SCCPDH SCFD1 SCP2 SCRIB SCRN1 SDCBP SEC11A SEC22B SEC23A SEC24C SEC31A SEC61A1 SEC61B SEC62 SEC63 SELENBP1 SEPTIN11 SEPTIN2 SEPTIN3 SEPTIN5 SEPTIN6 SEPTIN7 SEPTIN9 SERBP1 SERPINB6 SERPINH1 SET SF1 SF3A1 SF3B1 SF3B2 SF3B3 SFN SFPQ SFXN1 SFXN3 SGPL1 SGTA SGTB SH3BGRL SH3BGRL3 SH3GL1 SH3GLB1 SH3GLB2 SH3PXD2B SHMT2 SHTN1 SIRT2 SKIC3 SKP1 SLAIN2 SLC16A1 SLC1A3 SLC1A4 SLC1A5 SLC25A1 SLC25A11 SLC25A12 SLC25A13 SLC25A24 SLC25A3 SLC25A4 SLC25A5 SLC25A6 SLC2A1 SLC3A2 SLC44A2 SMAD2 SMARCC2 SMOC1 SMS SNAP91 SNCA SNCB SND1 SNRNP200 SNRNP70 SNRPB SNRPD2 SNRPD3 SNRPE SNRPG SNU13 SNX1 SNX12 SNX18 SNX2 SNX3 SNX4 SOD1 SOD2 SORBS1 SORD SORT1 SPAG9 SPARC SPART SPTAN1 SPTBN1 SPTBN2 SQLE SQSTM1 SRC SRGAP1 SRGAP3 SRI SRM SRP14 SRP54 SRP68 SRP72 SRP9 SRR SRRT SRSF1 SRSF2 SRSF3 SRSF4 SRSF7 SSB SSBP1 SSR1 ST13 STAM STAM2 STAMBP STAT1 STAT3 STAU1 STAU2 STIP1 STK26 STK39 STMN1 STMN2 STOML2 STRAP STT3A STX12 STX1B STX7 STXBP1 STXBP3 SUB1 SUCLA2 SUCLG1 SUCLG2 SUGP2 SUGT1 SUPT16H SV2A SYN1 SYNCRIP SYNJ1 SYNM SYT1 TAB1 TAGLN2 TAGLN3 TALDO1 TARDBP TARS1 TBC1D17 TBCA TBCB TBCD TCEA1 TCP1 TECR TENM2 TERF2IP TFAM TFCP2 TFG TFRC THOP1 THRAP3 THYN1 TICAM2 TIMM44 TIMM50 TIPRL TKT TLN1 TLN2 TM9SF3 TMED1 TMED10 TMED2 TMED5 TMEM33 TMEM43 TMEM65 TMOD2 TMPO TMSB10 TMT1A TMX1 TNIK TNPO1 TNPO2 TOLLIP TOMM22 TOMM40 TOMM70 TOP2B TP53BP1 TP53I3 TPD52L2 TPI1 TPM1 TPM3 TPM4 TPP1 TPPP TPR TPT1 TRAP1 TRAPPC3 TRIM2 TRIM25 TRIM28 TRIO TRMT112 TSC22D1 TSG101 TSLIG3B TSN TTC9C TTLL12 TTYH1 TUBA1A TUBA1B TUBA1C TUBA4A TUBAL3 TUBB TUBB2A TUBB2B TUBB3 TUBB4A TUBB4B TUBB6 TUBG1 TUBGCP3 TUFM TWF1 TXN TXNL1 TXNRD1 U2AF1 U2AF2 UBA1 UBA2 UBA52 UBA6 UBAP2L UBE2K UBE2L3 UBE2M UBE2N UBE2O UBE2V1 UBE2V2 UBQLN1 UBQLN2 UBQLN4 UBR4 UCHL1 UCHL5 UFD1 UFM1 UGGT1 UGP2 UPF1 UQCRB UQCRC1 UQCRC2 UQCRFS1 UQCRQ USO1 USP11 USP14 USP47 USP5 USP9X VAC14 VAMP2 VANGL2 VAPA VAPB VARS1 VAT1 VAT1L VBP1 VCL VCP VDAC1 VDAC2 VDAC3 VIM VPS18 VPS26A VPS26B VPS29 VPS35 VPS45 VPS4A VPS4B VTA1 WARS1 WASF1 WDR1 WDR44 WDR47 WDR77 WLS XPNPEP1 XPO1 XPO7 XPOT XRCC5 XRCC6 YARS1 YBX1 YES1 YKT6 YTHDF3 YWHAB YWHAE YWHAG YWHAH YWHAQ YWHAZ ZC2HC1A ZMPSTE24 ZNF207 ZNF512 ZYX

Column: 40478_2022_1414_MOESM10_ESM.xlsx-Axonal_Protein_List_Confirm-Axonal_Total
Genes (59): ACTA1 ACTB ACTG1 AHCY ALDOA ANXA5 APOA1 ATP5F1B CKB CRMP1 DPYSL2 DPYSL3 EEF1A1 EEF1A2 ENO1 GAPDH H1-2 H1-3 H1-4 H2AC18 H2AC25 H2BC13 H2BC3 H3C1 H4C1 HSP90AA1 HSP90AB1 HSPA5 HSPA8 HSPD1 LDHB MARCKS POTEE PPIA PPP2R5C PPP2R5E SFN TKT TPI1 TUBA1A TUBA1B TUBA1C TUBA4A TUBAL3 TUBB TUBB2A TUBB2B TUBB3 TUBB4A TUBB4B TUBB6 UBA1 VIM YWHAB YWHAE YWHAG YWHAH YWHAQ YWHAZ

Column: 40478_2022_1414_MOESM11_ESM.xlsx-Axon_Phosphorilation_Changes-Unnamed_26
Caption: phosphopeptides and examined their phosphorylation status using mass spectrometry (Fig. 5 and Additional file **11**)  Additional file 11: Table S2. Phosphoproteomics original data and detailed phosphorylation information
Genes (119): ADD3 AGAP2 AHNAK AKAP12 AKAP13 ANAPC4 ANK2 ANK3 ANKHD1 ANKIB1 APC ARHGAP33 ARHGEF12 ARHGEF7 ATAT1 ATL2 ATRX BIN1 BRSK1 BUD13 C11orf96 CADPS2 CAMSAP2 CAMSAP3 CCDC136 CCDC85C CDC42EP4 CERT1 CHM CHMP3 CMIP CNNM3 CRKL CRTC2 CTNND1 DBN1 DIP2B DMTN DPYSL2 EBAG9 EEF1D EFNB1 EFNB3 EIF4ENIF1 EIF4G3 EMD EMSY FARP1 FMN2 FYTTD1 GATAD2B GPSM1 HNRNPM KATNIP KCTD12 KIF5C KLC4 LRIG1 MAP1B MAP2 MICALL1 MSANTD2 MYH10 N4BP1 NCAM1 NEFM NES NHERF1 NYAP2 PACS1 PACS2 PAK2 PARD3B PCDH1 PCDH17 PGRMC1 PHYHIPL PIKFYVE PLEKHA6 PRR36 PRRC2C PSD3 PTPN21 PTPN23 PUM1 RBMX RPLP1 RPRD2 RTN4 SASH1 SEZ6L2 SH3KBP1 SHANK2 SHC3 SIN3A SIPA1L1 SIRT1 SLC35B1 SMAP2 SMC4 SMG9 SNAP91 SORBS3 SPTAN1 SPTBN1 SRRM1 SSBP3 STMN3 STRN SVIL TANC2 TMPO TOM1 TP53BP1 TRAF2 TRAPPC10 UBR4 ZNF521 ZYX

Column: 40478_2022_1414_MOESM11_ESM.xlsx-Axon_Phosphorilation_Total-Unnamed_58
Genes (1182): AAAS AAK1 ABCA2 ABCF1 ABI2 ABL1 ABL2 ABLIM1 ACACA ACIN1 ACKR3 ACSS2 ACTB ACTG1 ACTR3 ADAM17 ADD1 ADD2 ADD3 ADGRA1 ADGRB1 ADGRB3 ADGRL2 AEBP2 AFDN AGAP1 AGAP2 AGAP3 AGFG1 AGPS AHCYL2 AHNAK AHNAK2 AIDA AJM1 AKAP1 AKAP11 AKAP12 AKAP13 AKAP5 AKAP6 AKR7A2 AKT1S1 AKT2 AKT3 ALB ALDOA ALS2 AMER2 AMFR AMOT AMOTL1 AMPD2 ANAPC1 ANAPC4 ANK2 ANK3 ANKHD1 ANKIB1 ANKRD17 ANKRD28 ANKRD6 ANKS1A AP3B2 AP3S1 APBA1 APC APEH APPL1 ARAF ARF4 ARFGAP1 ARFGAP2 ARFGAP3 ARFGEF2 ARHGAP1 ARHGAP12 ARHGAP21 ARHGAP23 ARHGAP32 ARHGAP33 ARHGAP35 ARHGAP39 ARHGEF11 ARHGEF12 ARHGEF17 ARHGEF18 ARHGEF2 ARHGEF26 ARHGEF7 ARID1A ARL3 ARL6IP4 ARVCF ASCC3 ASMTL ASPSCR1 ASTN1 ATAT1 ATF2 ATG13 ATL2 ATP2B1 ATP8A2 ATRX ATXN2 ATXN2L BABAM1 BAG3 BAIAP3 BASP1 BCL2L13 BCLAF1 BCR BET1 BET1L BICD2 BIN1 BLTP1 BOD1L1 BORCS5 BRAF BRAP BRSK1 BRSK2 BSG BSN BUD13 C11orf58 C11orf96 C1orf226 C2CD2L C2CD4C C2CD5 CAAP1 CABLES2 CADM4 CADPS2 CAMK2D CAMKK2 CAMSAP1 CAMSAP2 CAMSAP3 CAND1 CAPZA2 CARMIL1 CARMIL2 CASKIN1 CBARP CBL CBY1 CC2D1A CCAR2 CCDC120 CCDC136 CCDC43 CCDC6 CCDC8 CCDC85C CCDC88A CCDC92 CCM2 CCNL1 CCNL2 CCNY CCNYL1 CCSER1 CDC23 CDC42BPA CDC42EP1 CDC42EP4 CDH11 CDK11B CDK13 CDK16 CDR2 CDS2 CELSR3 CEP131 CEP170 CEP170B CEP89 CERS4 CERT1 CFL1 CFL2 CHAMP1 CHCHD3 CHD3 CHD8 CHGA CHLSN CHM CHMP2B CHMP3 CHMP7 CHORDC1 CIC CKB CLASP1 CLASP2 CLDN12 CLIP1 CLIP2 CLIP3 CLNS1A CLVS1 CMIP CNKSR2 CNNM3 CNOT12 CNOT2 COG4 COPA CORO7-PAM16 CPD CPSF6 CRACD CREB1 CRIP2 CRK CRKL CRMP1 CRTC1 CRTC2 CRTC3 CSNK1D CSNK1E CTNNA1 CTNNA2 CTNNB1 CTNNBL1 CTNND1 CTNND2 CTPS1 CTPS2 CTR9 CTTN CTTNBP2NL CUL9 CXADR CYB5R3 CYLD DAB2IP DACT3 DAGLA DAXX DBN1 DBNL DCHS1 DCLK1 DCLK2 DCX DDAH2 DDI2 DDX24 DDX42 DDX46 DENND2A DENND5A DENR DHCR7 DHX29 DIP2B DLG5 DLGAP4 DMAP1 DMTN DMWD DMXL2 DNAJB2 DNAJC11 DNAJC5 DNAJC6 DNAL1 DNER DNPH1 DOCK6 DOCK7 DOP1B DPF2 DPPA4 DPYSL2 DPYSL3 DPYSL5 DST DSTN DTD1 DTNA DYNC1I2 DYNC1LI1 DYNC1LI2 EBAG9 EDC4 EEF1AKMT1 EEF1B2 EEF1D EFCC1 EFNB1 EFNB3 EGFR EHBP1 EHD1 EIF2A EIF2S2 EIF3B EIF3G EIF3J EIF4B EIF4ENIF1 EIF4G2 EIF4G3 EIF5B ELAVL1 ELAVL4 EMD EML1 EMSY ENGASE ENO1 ENO2 EPB41L1 EPB41L2 EPB41L3 EPB41L5 EPHA5 EPHB1 EPHB2 EPN1 EPN2 EPS15 EPS15L1 ERBB2 ERBIN ERC1 ESYT2 EVL EXOC1 EXOC7 FAM110B FAM114A2 FAM117B FAM120A FAM168A FAM169A FAM171A2 FAM177A1 FAM193A FAM234B FAM53C FAM76B FARP1 FASN FBXL20 FBXO41 FBXO42 FCHO2 FCHSD2 FERMT2 FEZ1 FGD1 FGFR3 FHDC1 FHIP1B FLNB FMN2 FNBP1L FNIP2 FRY FRYL FSBP FSCN1 FUNDC1 FYTTD1 G3BP1 G3BP2 GAB1 GAB2 GAP43 GAPVD1 GARNL3 GATAD2B GBF1 GFPT1 GGT7 GIGYF1 GIGYF2 GIT1 GLCCI1 GLI2 GLI3 GNG2 GNL1 GOLGA4 GOLGA5 GORASP2 GPHN GPN1 GPRASP2 GPRIN1 GPSM1 GRB10 GRK6 GSE1 GSK3A GSK3B GTF2F1 GTF2I GTF3C4 GTPBP1 GZF1 H1-10 H1-2 H1-4 H1-5 H4C1 HACD3 HCFC1 HCN2 HDGF HEATR6 HEBP2 HECTD4 HECW2 HEPACAM HERC1 HGS HMGCS1 HNRNPA3 HNRNPD HNRNPDL HNRNPF HNRNPH1 HNRNPH3 HNRNPK HNRNPM HNRNPUL1 HOMER3 HPS4 HRC HS1BP3 HSP90AB1 HSPA12A HTT HUWE1 HYCC2 HYOU1 IFNAR1 IGDCC4 IGF2BP1 IGF2BP2 IGF2R IL17RA ILKAP IMPA1 INA INF2 INPP4A INPP5F IQCE IQSEC1 IRF2BP2 IRF2BPL IRS2 ISCU ITPRID2 ITSN1 JAKMIP2 JCAD JPT1 JPT2 JUN KALRN KANK1 KATNIP KAZN KBTBD11 KCNN3 KCTD12 KCTD15 KIAA0930 KIDINS220 KIF13B KIF1A KIF1B KIF21A KIF21B KIF26B KIF5C KLC1 KLC2 KLC4 KMT2D KPNA3 KPNA4 KRT13 KSR1 LAMTOR1 LARP1 LARP1B LARP6 LARP7 LATS1 LBH LEMD2 LGALSL LIFR LIG1 LIMA1 LIMCH1 LNPK LRCH4 LRFN1 LRFN4 LRIG1 LRP2 LRRC47 LRRC7 LRRFIP2 LSM12 LSM14A LSM14B LUZP1 LYSMD1 LYST MACF1 MACIR MADD MAP1A MAP1B MAP1S MAP2 MAP2K2 MAP3K11 MAP3K7 MAP4 MAP7D1 MAP7D3 MAPK1IP1L MAPK3 MAPK8IP1 MAPK8IP3 MAPT MARCKSL1 MARK1 MARK2 MARK3 MAST1 MAST2 MAST3 MAVS MBD1 MCF2L MCM2 MDC1 MED1 MEPCE METTL3 MEX3A MFAP1 MFSD6 MICAL3 MICALL1 MIEF1 MIMS1 MINDY1 MIOS MOCS2 MON2 MORC2 MPDZ MPHOSPH8 MPP2 MPRIP MSANTD2 MSANTD3 MTA1 MTCL1 MTCL3 MTDH MTFR1L MTMR2 MTMR3 MTOR MTSS2 MVB12B MYBBP1A MYEF2 MYH10 MYL12A MYO18A MYO6 MYO9B N4BP1 NAA30 NACA NACAD NAP1L1 NAP1L4 NAV1 NAV2 NAV3 NBEA NCAM1 NCBP3 NCDN NCK1 NCOA2 NCOA3 NCOA7 NCOR1 NDRG2 NDRG3 NEDD4L NEFL NEFM NEK1 NEK4 NELFB NELFE NEMF NES NF1 NFATC4 NFIB NFRKB NHERF1 NHS NIBAN2 NIPBL NKAP NOL3 NOL4 NOL4L NONO NOP56 NOP58 NOPCHAP1 NOTCH2 NPAS3 NPM1 NR2C2 NRBP1 NRBP2 NRP1 NSFL1C NSL1 NSUN2 NUCKS1 NUFIP2 NUMBL NUP107 NUP133 NUP153 NUP62 NUP98 NYAP2 OGA OPTN OSBP OSBPL11 OSBPL1A OSBPL3 OSBPL8 OXSR1 PA2G4 PABIR1 PACS1 PACS2 PAG1 PAICS PAK1 PAK2 PAK3 PAK4 PAK6 PALLD PALM PALM2AKAP2 PANK4 PARD3 PARD3B PAXX PCBP1 PCBP2 PCDH1 PCDH17 PCDH7 PCDH9 PCLO PDE10A PDE12 PDE3A PDIA6 PDPK1 PDS5B PDZD4 PEA15 PEBP1 PEX19 PFDN4 PGBD5 PGK1 PGM2L1 PGM3 PGRMC1 PGRMC2 PHACTR3 PHACTR4 PHF2 PHF6 PHKB PHLDB1 PHRF1 PHYHIPL PI4KB PIK3C2A PIKFYVE PITPNC1 PITPNM3 PJA1 PKM PKN1 PKN2 PKP4 PLCB1 PLCD1 PLCD3 PLCH1 PLEC PLEKHA5 PLEKHA6 PLEKHA7 PLEKHG5 PLEKHO1 PLEKHO2 PLPP3 PLPP6 PLPPR3 PLXDC2 PNKP PNN PODXL2 POLDIP3 POU3F2 POU3F3 PPFIA2 PPFIA3 PPIL4 PPP1R1B PPP1R2 PPP1R3E PPP1R3F PPP1R9A PPP1R9B PPP2CB PPP6R3 PRAG1 PRDX6 PRKAA2 PRKAB1 PRKAB2 PRKACB PRKAR1A PRKAR2A PRKAR2B PRKCA PRKCE PRKD3 PRKRA PRP4K PRR36 PRRC2A PRRC2B PRRC2C PRRT3 PSD PSD2 PSD3 PSEN1 PSIP1 PSMA5 PSMD1 PSMD3 PTBP2 PTGES3 PTPN12 PTPN13 PTPN21 PTPN23 PTPRA PTPRZ1 PUM1 PWP1 PYGO2 R3HDM1 R3HDM2 RAB12 RAB3GAP2 RAB3IP RAB6A RAB8B RABEP1 RABGAP1 RABGAP1L RAD23A RAD23B RAF1 RAI14 RALGAPA1 RALGPS2 RAMAC RANBP2 RANBP3 RANGAP1 RAP1GAP RAP1GAP2 RAPGEF1 RAPGEF2 RAPH1 RASAL2 RASGRP2 RAVER1 RB1CC1 RBBP6 RBM10 RBM14 RBM15 RBM15B RBM17 RBM33 RBM39 RBM5 RBM6 RBMX RBSN RCOR1 REEP2 RELCH REPS1 RETREG2 RETREG3 RFFL RFX3 RGL1 RGS12 RGS6 RIC8A RIDA RIMBP2 RIN1 RIPOR1 RIPOR2 RMDN3 RNF113A RNF123 RNF20 ROBO2 RPL14 RPLP0 RPLP1 RPLP2 RPRD2 RPS6 RPS6KC1 RPTOR RRAGC RRM2 RSF1 RSL1D1 RSRC2 RTN1 RTN3 RTN4 RUFY3 RUNX1T1 S1PR1 SACS SAFB SALL2 SAMD4B SAP30L SARM1 SASH1 SBF1 SCAF1 SCAF4 SCFD1 SCG2 SCN2A SCRIB SDCBP SEC16A SEC22B SEC31A SEMA4B SEPTIN2 SEPTIN5 SEPTIN9 SERBP1 SEZ6L2 SF3A1 SFSWAP SGIP1 SGPP1 SH2B1 SH2D3C SH3BP4 SH3BP5L SH3GLB2 SH3KBP1 SHANK2 SHC3 SHROOM2 SHROOM3 SHTN1 SIN3A SIPA1L1 SIPA1L2 SIPA1L3 SIRT1 SIRT2 SKIC2 SLAIN2 SLC12A6 SLC12A9 SLC1A3 SLC1A4 SLC22A17 SLC25A46 SLC35B1 SLC35H1 SLC39A3 SLC43A2 SLC4A1AP SLC4A3 SLC6A8 SLC8A2 SLC9A1 SLITRK5 SLK SMAP1 SMAP2 SMARCA5 SMARCC2 SMARCD3 SMC4 SMCR8 SMG9 SMN1 SMPD3 SNAP91 SNAPIN SND1 SNTB1 SNTB2 SNX1 SNX14 SNX17 SNX30 SON SORBS1 SORBS2 SORBS3 SOX5 SP3 SP4 SPAG9 SPAST SPECC1 SPINDOC SPTAN1 SPTBN1 SQSTM1 SRC SRCIN1 SRGAP2 SRGAP3 SRP72 SRRM1 SRRM2 SRSF11 SRSF6 SRSF9 SSBP3 SSBP4 SSH2 SSRP1 STAT3 STIM1 STK11 STK24 STMN1 STMN2 STMN3 STRIP1 STRIP2 STRN STRN3 STUB1 STX12 STX1B STX4 STX7 SUCO SUGP2 SUGT1 SUPT5H SVIL SYBU SYN1 SYNE1 SYNE2 SYNJ1 SYNM SYNRG SYT11 SYT4 SZRD1 TACC2 TAF15 TANC1 TANC2 TAOK1 TAX1BP1 TBC1D15 TBC1D16 TBC1D4 TBC1D5 TBC1D9B TBCEL TENM2 TERF2 TERF2IP TFE3 TGFB1I1 TGS1 THOC1 THRAP3 TIAM1 TJAP1 TJP1 TLE4 TLN2 TMCC1 TMEM132A TMEM151A TMEM151B TMEM192 TMEM230 TMEM245 TMEM51 TMEM87A TMPO TMX1 TNIK TNK1 TNRC18 TNRC6B TOM1 TOM1L1 TOMM22 TOP2B TP53BP1 TP53BP2 TP53RK TPD52L2 TPI1 TPMT TPPP TPR TRA2A TRAF2 TRAF7 TRAFD1 TRAPPC10 TRAPPC9 TRIM2 TRIM28 TRIM3 TRIM33 TRIM56 TRIO TRIP12 TRUB1 TSC2 TTBK2 TTC28 TTC33 TTC7B TTC9B TUBA1A TUBB TUBB4A TUBB4B TUBGCP3 TWF1 TXLNA U2AF2 UBAP2L UBE2O UBE4B UBN2 UBR4 UBR5 UBXN2B UBXN7 UCHL3 UGP2 ULK1 UNC13B UNC45A UNCX UNK USO1 USP10 USP14 USP21 USP24 USP34 USP47 USP5 USP54 USP6NL USP8 VAMP2 VAMP4 VDAC1 VDAC2 VIM VIPAS39 VPS35 VPS52 WAPL WASF3 WASHC2A WASHC2C WASHC4 WASL WBP1L WDR11 WDR44 WDR47 WDR62 WDR7 WNK1 WRAP53 XKR7 YAP1 YEATS2 YLPM1 YTHDC1 YWHAE YWHAZ YY1 ZC3H13 ZC3H18 ZC3H4 ZC3HC1 ZCCHC8 ZDHHC14 ZDHHC8 ZEB1 ZFHX3 ZMYND8 ZNF106 ZNF316 ZNF318 ZNF358 ZNF362 ZNF462 ZNF521 ZNF579 ZNF609 ZNF652 ZNF687 ZNF704 ZNF768 ZNF777 ZSCAN18 ZYX ZZEF1

Column: 40478_2022_1414_MOESM11_ESM.xlsx-Neuronal_Phosphorilation_Change-Unnamed_26
Genes (250): AAK1 ADD1 ADD3 ADGRA1 ADGRL2 AFDN AGFG1 AKAP12 AKR7A2 AKT1S1 AMOTL1 AMPD2 ANK2 ANK3 ANKS1A ARAF ARFGAP2 ARHGAP21 ARHGAP32 ARHGAP35 ARHGEF2 ATXN2L BAG3 BCLAF1 BICD2 BRAP BRSK1 BRSK2 BUD13 C11orf58 C11orf96 C2CD4C CADPS2 CAMSAP1 CAMSAP2 CBARP CBL CCAR2 CCDC43 CCDC8 CCDC88A CDC42EP4 CEP170 CFL1 CHD3 CHMP3 CHORDC1 CIC CLASP1 CLIP2 CNKSR2 CNNM3 CRMP1 CSNK1D CTNNB1 CTNND1 CTNND2 CXADR DAB2IP DACT3 DAXX DBN1 DBNL DCHS1 DCLK1 DDX42 DPYSL2 DPYSL3 DST DYNC1I2 DYNC1LI2 EBAG9 EDC4 EIF2S2 EIF4G3 EPB41L3 EPN1 EPS15L1 EXOC1 FAM168A FAM177A1 FASN FBXL20 FCHO2 G3BP2 GAB2 GATAD2B GFPT1 GIGYF1 GLCCI1 GORASP2 GPRIN1 GSK3A GTPBP1 H1-10 HACD3 HCFC1 HDGF HECTD4 HNRNPM HUWE1 IGDCC4 IGF2R ILKAP INPP5F IQSEC1 IRS2 KCNN3 KIF1A KLC2 KLC4 LIMCH1 LRIG1 LYSMD1 LYST MAP1A MAP1B MAP2 MAP2K2 MAP4 MAP7D1 MAPT MARCKSL1 MARK3 MICALL1 MIEF1 MPRIP MSANTD3 MTFR1L MTMR3 NAP1L4 NCAM1 NEFM NEK1 NES NF1 NOS1AP NPM1 NRBP1 NUCKS1 NUFIP2 OSBP PABIR1 PAK1 PALM PARD3B PCDH1 PGRMC1 PHACTR4 PITPNC1 PLCD1 PLEC PLEKHO2 POGZ POLDIP3 POU3F2 PPIL4 PPP1R2 PRKAB2 PRKACB PRKRA PRRC2C PRRT3 PSD2 PSMA5 PUM1 RABEP1 RAF1 RAMAC RAVER1 RBM17 RBM8A REEP2 RFX3 RGL1 RGS12 RIPOR2 RRAGC RTN3 RTN4 RUFY3 S1PR1 SACS SAFB SAMD4B SASH1 SCN2A SCRIB SEC31A SEPTIN5 SF3A1 SGIP1 SH2B1 SHANK2 SHC3 SHTN1 SIN3A SIPA1L2 SLC1A3 SLC1A4 SLK SMAP2 SMARCA5 SMARCC2 SMN1 SNAPIN SNX1 SNX14 SNX30 SORBS1 SORBS3 SOX5 SPAST SPECC1 SPTAN1 SRCIN1 SRGAP3 SRRM2 STAT3 STIM1 STK24 STMN3 SVIL TACC2 TANC2 TAX1BP1 TERF2 TGS1 TMCC1 TOM1 TOMM22 TP53BP1 TPD52L2 TPI1 TRA2A TRAPPC10 UBE2O UCHL3 USP10 USP21 USP8 WASHC2A WRAP53 YAP1 YWHAE ZCCHC8 ZEB1 ZMYND8 ZNF316 ZZEF1

Column: 40478_2022_1414_MOESM11_ESM.xlsx-Neuronal_Posphorylation_Total-Unnamed_60
Genes (1199): AAAS AAK1 ABCA2 ABCF1 ABI2 ABL1 ABL2 ABLIM1 ACACA ACIN1 ACKR3 ACSS2 ACTB ACTG1 ACTR3 ADAM17 ADD1 ADD2 ADD3 ADGRA1 ADGRB1 ADGRB3 ADGRL2 AEBP2 AFDN AGAP1 AGAP2 AGAP3 AGFG1 AGPS AHCYL2 AHNAK AHNAK2 AIDA AJM1 AKAP1 AKAP11 AKAP12 AKAP13 AKAP5 AKAP6 AKR7A2 AKT1S1 AKT2 AKT3 ALB ALDOA ALS2 AMER2 AMFR AMOT AMOTL1 AMPD2 ANAPC1 ANAPC4 ANK2 ANK3 ANKHD1 ANKIB1 ANKRD17 ANKRD28 ANKRD6 ANKS1A AP3B2 AP3S1 APBA1 APC APEH APPL1 ARAF ARF4 ARFGAP1 ARFGAP2 ARFGAP3 ARFGEF2 ARHGAP1 ARHGAP12 ARHGAP21 ARHGAP23 ARHGAP32 ARHGAP33 ARHGAP35 ARHGAP39 ARHGEF11 ARHGEF12 ARHGEF17 ARHGEF18 ARHGEF2 ARHGEF26 ARHGEF7 ARID1A ARL3 ARL6IP4 ARVCF ASCC3 ASMTL ASPSCR1 ASTN1 ATAT1 ATF2 ATG13 ATL2 ATP2B1 ATP8A2 ATRX ATXN2 ATXN2L BABAM1 BAG3 BAIAP3 BASP1 BCAS3 BCL2L13 BCLAF1 BCR BET1 BET1L BICD2 BIN1 BLTP1 BOD1L1 BORCS5 BRAF BRAP BRSK1 BRSK2 BSG BSN BUD13 C11orf58 C11orf96 C1orf226 C2CD2L C2CD4C C2CD5 CAAP1 CABLES2 CADM4 CADPS2 CAMK2D CAMKK2 CAMSAP1 CAMSAP2 CAMSAP3 CAND1 CAPZA2 CARMIL1 CARMIL2 CASKIN1 CBARP CBL CBY1 CC2D1A CCAR2 CCDC120 CCDC136 CCDC43 CCDC6 CCDC8 CCDC85C CCDC88A CCDC92 CCM2 CCNL1 CCNL2 CCNY CCNYL1 CCSER1 CDC23 CDC42BPA CDC42EP1 CDC42EP4 CDH11 CDK11B CDK13 CDK16 CDR2 CDS2 CELSR3 CEP131 CEP170 CEP170B CEP89 CERS4 CERT1 CFL1 CFL2 CHAMP1 CHCHD3 CHD3 CHD8 CHGA CHLSN CHM CHMP2B CHMP3 CHMP7 CHORDC1 CIC CKB CLASP1 CLASP2 CLDN12 CLIP1 CLIP2 CLIP3 CLNS1A CLVS1 CMIP CNKSR2 CNNM3 CNOT12 CNOT2 COG4 COPA CORO7-PAM16 CPD CPSF6 CRACD CREB1 CRIP2 CRK CRKL CRMP1 CRTC1 CRTC2 CRTC3 CSNK1D CSNK1E CTNNA1 CTNNA2 CTNNB1 CTNNBL1 CTNND1 CTNND2 CTPS1 CTPS2 CTR9 CTTN CTTNBP2NL CUL9 CXADR CYB5R3 CYLD DAB2IP DACT3 DAGLA DAXX DBN1 DBNL DCHS1 DCLK1 DCLK2 DCX DDAH2 DDI2 DDX24 DDX42 DDX46 DENND2A DENND5A DENR DHCR7 DHX29 DIP2B DLG5 DLGAP4 DMAP1 DMTN DMWD DMXL2 DNAJB2 DNAJC11 DNAJC5 DNAJC6 DNAL1 DNER DNPH1 DOCK6 DOCK7 DOP1B DPF2 DPPA4 DPYSL2 DPYSL3 DPYSL5 DST DSTN DTD1 DTNA DYNC1I2 DYNC1LI1 DYNC1LI2 EBAG9 EDC4 EEF1AKMT1 EEF1B2 EEF1D EFCC1 EFNB1 EFNB3 EGFR EHBP1 EHD1 EIF2A EIF2S2 EIF3B EIF3G EIF3J EIF4B EIF4ENIF1 EIF4G2 EIF4G3 EIF5B ELAVL1 ELAVL4 EMD EML1 EMSY ENGASE ENO1 ENO2 EPB41L1 EPB41L2 EPB41L3 EPB41L5 EPHA5 EPHB1 EPHB2 EPN1 EPN2 EPS15 EPS15L1 ERBB2 ERBIN ERC1 ESYT2 EVL EXOC1 EXOC7 FABP7 FAM110B FAM114A2 FAM117B FAM120A FAM168A FAM169A FAM171A2 FAM177A1 FAM193A FAM234B FAM53C FAM76B FARP1 FASN FBXL20 FBXO41 FBXO42 FCHO2 FCHSD2 FERMT2 FEZ1 FGD1 FGFR3 FHDC1 FHIP1B FLNB FMN2 FNBP1L FNIP2 FRY FRYL FSBP FSCN1 FUNDC1 FYTTD1 G3BP1 G3BP2 GAB1 GAB2 GAP43 GAPVD1 GARNL3 GATAD2B GBF1 GFPT1 GGT7 GIGYF1 GIGYF2 GIT1 GLCCI1 GLI2 GLI3 GNG2 GNL1 GOLGA4 GOLGA5 GORASP2 GPHN GPN1 GPR162 GPRASP2 GPRIN1 GPSM1 GRB10 GRK6 GSE1 GSK3A GSK3B GTF2F1 GTF2I GTF3C4 GTPBP1 GZF1 H1-10 H1-2 H1-4 H1-5 H4C8 HACD3 HCFC1 HCN2 HCN4 HDGF HEATR6 HEBP2 HECTD4 HECW2 HEPACAM HERC1 HGS HMGCS1 HNRNPA3 HNRNPD HNRNPDL HNRNPF HNRNPH1 HNRNPH3 HNRNPK HNRNPM HNRNPUL1 HOMER3 HPS4 HRC HS1BP3 HSP90AB1 HSPA12A HSPD1 HTT HUWE1 HYCC2 HYOU1 IFNAR1 IGDCC4 IGF2BP1 IGF2BP2 IGF2R IL17RA ILKAP IMPA1 INA INF2 INPP4A INPP5F IQCE IQSEC1 IRF2BP2 IRF2BPL IRS2 ISCU ITPRID2 ITSN1 JAKMIP2 JCAD JPT1 JPT2 JUN KALRN KANK1 KATNIP KAZN KBTBD11 KCNN3 KCTD12 KCTD15 KIAA0930 KIAA1549 KIDINS220 KIF13B KIF1A KIF1B KIF21A KIF21B KIF26B KIF5C KLC1 KLC2 KLC4 KMT2D KPNA3 KPNA4 KRT13 KSR1 LAMTOR1 LARP1 LARP1B LARP6 LARP7 LATS1 LBH LEMD2 LGALSL LIFR LIG1 LIMA1 LIMCH1 LNPK LRCH4 LRFN1 LRFN4 LRIG1 LRP2 LRRC47 LRRC7 LRRFIP2 LSM12 LSM14A LSM14B LUZP1 LYSMD1 LYST MACF1 MACIR MADD MAP1A MAP1B MAP1S MAP2 MAP2K2 MAP3K11 MAP3K7 MAP4 MAP6 MAP7D1 MAP7D3 MAPK1IP1L MAPK3 MAPK8IP1 MAPK8IP3 MAPT MARCKSL1 MARK1 MARK2 MARK3 MAST1 MAST2 MAST3 MAVS MBD1 MCC MCF2L MCM2 MDC1 MED1 MEPCE METTL3 MEX3A MFAP1 MFSD6 MICAL3 MICALL1 MIEF1 MIMS1 MINDY1 MIOS MOCS2 MON2 MORC2 MPDZ MPHOSPH8 MPP2 MPRIP MSANTD2 MSANTD3 MTA1 MTCL1 MTCL3 MTDH MTFR1L MTMR2 MTMR3 MTOR MTSS2 MVB12B MYBBP1A MYEF2 MYH10 MYL12A MYO18A MYO6 MYO9B N4BP1 NAA30 NACA NACAD NAP1L1 NAP1L4 NAV1 NAV2 NAV3 NBEA NCAM1 NCBP3 NCDN NCK1 NCOA2 NCOA3 NCOA7 NCOR1 NDRG2 NDRG3 NEDD4L NEFL NEFM NEK1 NEK4 NELFB NELFE NEMF NES NF1 NFATC4 NFIB NFRKB NHERF1 NHS NIBAN2 NIPBL NKAP NOL3 NOL4 NOL4L NONO NOP56 NOP58 NOPCHAP1 NOTCH2 NPAS3 NPM1 NR2C2 NRBP1 NRBP2 NRP1 NSFL1C NSL1 NSUN2 NUCKS1 NUFIP2 NUMBL NUP107 NUP133 NUP153 NUP62 NUP98 NYAP2 OGA OPTN OSBP OSBPL11 OSBPL1A OSBPL3 OSBPL8 OXSR1 PA2G4 PABIR1 PACS1 PACS2 PAG1 PAICS PAK1 PAK2 PAK3 PAK4 PAK6 PALLD PALM PALM2AKAP2 PANK4 PARD3 PARD3B PAXX PCBP1 PCBP2 PCDH1 PCDH17 PCDH7 PCDH9 PCLO PDE10A PDE12 PDE3A PDIA6 PDPK1 PDS5B PDZD4 PEA15 PEBP1 PEX19 PFDN4 PGBD5 PGK1 PGM2L1 PGM3 PGRMC1 PGRMC2 PHACTR3 PHACTR4 PHF2 PHF6 PHKB PHLDB1 PHPT1 PHRF1 PHYHIPL PI4KB PIK3C2A PIKFYVE PITPNC1 PITPNM3 PJA1 PKM PKN1 PKN2 PKP4 PLCB1 PLCD1 PLCD3 PLCH1 PLEC PLEKHA5 PLEKHA6 PLEKHA7 PLEKHG5 PLEKHO1 PLEKHO2 PLPP3 PLPP6 PLPPR3 PLXDC2 PNKP PNN PODXL2 POGZ POLDIP3 POU3F2 POU3F3 PPFIA2 PPFIA3 PPIL4 PPP1R1B PPP1R2 PPP1R3E PPP1R3F PPP1R9A PPP1R9B PPP2CB PPP6R3 PRAG1 PRDX6 PRKAA2 PRKAB1 PRKAB2 PRKACB PRKAR1A PRKAR2A PRKAR2B PRKCA PRKCE PRKD3 PRKRA PRP4K PRR36 PRRC2A PRRC2B PRRC2C PRRT3 PSD PSD2 PSD3 PSEN1 PSIP1 PSMA5 PSMD1 PSMD3 PTBP2 PTGES3 PTPN12 PTPN13 PTPN21 PTPN23 PTPRA PTPRZ1 PUM1 PWP1 PYGO2 R3HDM1 R3HDM2 RAB12 RAB3GAP2 RAB3IP RAB6A RAB8B RABEP1 RABGAP1 RABGAP1L RAD23A RAD23B RAF1 RAI14 RALGAPA1 RALGPS2 RAMAC RANBP2 RANBP3 RANGAP1 RAP1GAP RAP1GAP2 RAPGEF1 RAPGEF2 RAPH1 RASAL2 RASGRP2 RAVER1 RB1CC1 RBBP6 RBM10 RBM14 RBM15 RBM15B RBM17 RBM33 RBM39 RBM5 RBM6 RBM8A RBMX RBSN RCOR1 REEP2 RELCH REPS1 RETREG2 RETREG3 RFFL RFX3 RGL1 RGS12 RGS6 RIC8A RIDA RIMBP2 RIN1 RIPOR1 RIPOR2 RMDN3 RNF113A RNF123 RNF20 ROBO2 RPL14 RPLP0 RPLP1 RPLP2 RPRD2 RPS6 RPS6KC1 RPTOR RRAGC RRM2 RSF1 RSL1D1 RSRC2 RTN1 RTN3 RTN4 RUFY3 RUNX1T1 S1PR1 SACS SAFB SALL2 SAMD4B SAP30L SARM1 SART1 SASH1 SBF1 SCAF1 SCAF4 SCFD1 SCG2 SCN2A SCRIB SDCBP SEC16A SEC22B SEC31A SEMA4B SEPTIN2 SEPTIN5 SEPTIN9 SERBP1 SEZ6L2 SF3A1 SFSWAP SGIP1 SGPP1 SH2B1 SH2D3C SH3BP4 SH3BP5L SH3GLB2 SH3KBP1 SHANK2 SHC3 SHROOM2 SHROOM3 SHTN1 SIN3A SIPA1L1 SIPA1L2 SIPA1L3 SIRT1 SIRT2 SKIC2 SLAIN2 SLC12A4 SLC12A6 SLC12A9 SLC1A3 SLC1A4 SLC22A17 SLC25A46 SLC35B1 SLC35H1 SLC39A3 SLC43A2 SLC4A1AP SLC4A3 SLC6A8 SLC8A2 SLC9A1 SLITRK5 SLK SMAP1 SMAP2 SMARCA5 SMARCC2 SMARCD3 SMC4 SMCR8 SMG9 SMN1 SMPD3 SNAP91 SNAPIN SND1 SNTB1 SNTB2 SNX1 SNX14 SNX17 SNX30 SON SORBS1 SORBS2 SORBS3 SOX5 SP3 SP4 SPAG9 SPAST SPECC1 SPINDOC SPTAN1 SPTBN1 SQSTM1 SRC SRCIN1 SRGAP2 SRGAP3 SRP72 SRRM1 SRRM2 SRSF11 SRSF6 SRSF9 SSBP3 SSBP4 SSH2 SSRP1 STAT1 STAT3 STIM1 STK11 STK24 STK39 STMN1 STMN2 STMN3 STRIP1 STRIP2 STRN STRN3 STUB1 STX12 STX1B STX4 STX7 SUCO SUGP2 SUGT1 SUPT5H SVIL SYBU SYN1 SYNE1 SYNE2 SYNJ1 SYNM SYNRG SYT11 SYT4 SZRD1 TACC2 TAF15 TANC1 TANC2 TAOK1 TAX1BP1 TBC1D15 TBC1D16 TBC1D4 TBC1D5 TBC1D9B TBCEL TENM2 TERF2 TERF2IP TFE3 TGFB1I1 TGS1 THOC1 THRAP3 TIAM1 TJAP1 TJP1 TLE4 TLN2 TMCC1 TMEM132A TMEM151A TMEM151B TMEM192 TMEM230 TMEM245 TMEM51 TMEM87A TMPO TMX1 TNIK TNK1 TNRC18 TNRC6B TOM1 TOM1L1 TOMM22 TOP2B TP53BP1 TP53BP2 TP53RK TPD52L2 TPI1 TPMT TPPP TPR TRA2A TRAF2 TRAF7 TRAFD1 TRAPPC10 TRAPPC9 TRIM2 TRIM28 TRIM3 TRIM33 TRIM56 TRIO TRIP12 TRUB1 TSC2 TSC22D1 TTBK2 TTC28 TTC33 TTC7B TTC9B TUBA1A TUBB TUBB4A TUBB4B TUBGCP3 TWF1 TXLNA U2AF2 UBAP2L UBE2O UBE4B UBN2 UBR4 UBR5 UBXN2B UBXN7 UCHL3 UGP2 ULK1 UNC13B UNC45A UNCX UNK USO1 USP10 USP14 USP21 USP24 USP34 USP47 USP5 USP54 USP6NL USP8 VAMP2 VAMP4 VDAC1 VDAC2 VIM VIPAS39 VPS35 VPS52 WAPL WASF3 WASHC2A WASHC2C WASHC4 WASL WBP1L WDR11 WDR44 WDR47 WDR62 WDR7 WNK1 WRAP53 XKR7 YAP1 YEATS2 YLPM1 YTHDC1 YWHAE YWHAZ YY1 ZC3H13 ZC3H18 ZC3H4 ZC3HC1 ZCCHC8 ZDHHC14 ZDHHC8 ZEB1 ZFHX3 ZFYVE19 ZMYND8 ZNF106 ZNF316 ZNF318 ZNF358 ZNF362 ZNF462 ZNF521 ZNF579 ZNF609 ZNF652 ZNF687 ZNF704 ZNF768 ZNF777 ZSCAN18 ZYX ZZEF1
